Source: Rummagene, which extracts columns of genes from supplementary tables. Genes are given as human symbols even where the study used another organism, and not in the table's order.

Genes (1467): APLP2, APOA1, GLA, SH3GL1, CNTNAP2, ITM2B, RUNDC1, SF3B3, SMARCD2, ECM1, SDHB, GMFB, CHD9, REPS2, ESYT1, TOMM70, LNPEP, AASDHPPT, LMNA, HNRNPA3, ITIH3, PRB1, PLS3, HSPBP1, CIAO1, FAM107B, EIPR1, LMTK2, GRIK2, XPOT, HBD, DNM1L, PLP1, ATP1B2, CPNE3, DPYSL4, RPL10, MYH10, EXOC1, MRPL39, APOH, ANXA4, KRT79, SH3KBP1, DSP, VPS13C, DMKN, PCLO, PLXNA4, YWHAG, ERO1A, SERPINA1, NEO1, NAPA, THOC5, OPA1, NDUFB1, AMPH, CENPV, SEC22B, TP53I11, TM9SF3, SFXN3, NDUFB9, ALDH1L2, H1-4, PRSS3, LAMA2, LGALSL, DNM1, CYP51A1, SELENBP1, FKBP15, ASAP2, MYL6B, NECTIN1, ANKFY1, CCDC6, OGA, MTPN, PHYKPL, PI4KB, GFM1, LDHA, KRT72, STX1B, ALDH7A1, SARS2, SACS, TXN, PRDX5, CNST, STOM, SKP1, S100A16, FNDC3A, PPP1R9B, HK1, SPTLC2, NID2, ALDH1L1, PDCD7, SLC1A3, DLG3, GLUD1, RPL3, ARPC3, UQCRC1, GNA12, DFFA, NCK1, ATP6V1E1, EHBP1, EIF3B, SON, ROBO4, CENPK, OPCML, AARS1, SLC25A6, RGCC, GNPDA1, GSTM2, GNAS, PSMA5, APOM, NOS3, ACSL3, EEF1D, CTNNA2, NUP133, CFL1, MAPRE1, NDRG2, ACTN4, HSD17B10, TUBA1C, KRT16, FBN1, MTHFD1, KRT76, MAP1B, PTGDS, HPX, BCL2L13, AP2M1, TRAK1, EXOC6B, HPCA, CHD5, IPO5, ECHS1, APEX1, CENPP, CACNA2D3, EIF1AY, KRT75, HES6, CNDP1, EVC, PTPN11, YARS1, KRT77, KIF2A, PPFIA1, MFN2, SRSF1, DEFA1, PRKCE, TRAP1, BAG6, GPR137B, CAVIN2, CALB2, CISD1, GDI1, ATL1, TP53RK, SYNJ2, SERPINA4, KRT13, RPGRIP1L, SCN4B, GSR, RAB21, KIF5B, TPGS1, ITGA6, COX7A1, IGLL5, ASAP1, SCN3A, STX5, C3, OXNAD1, AP2B1, NEFH, BBOX1, CAPZA2, SORBS1, CLIP1, MYH11, CFAP410, DLG2, ACTN1, PREP, ALDOC, NENF, SERPINF1, TRIM3, HSPA8, VCL, EPB41, MYOF, HSPD1, TUBB, HSPA4, OBSCN, ADGRG4, RPS6KC1, EXOSC10, HSP90AA1, NUFIP2, MORF4L2, CYRIA, OPLAH, PGK1, JUP, SLC20A1, ABAT, NEU3, PDIA3, SCAMP3, CRTAC1, PHGDH, CHRAC1, MARCKS, UNC13A, NDE1, EIF2S1, GAP43, MAP6, KRT9, GIT1, LDB3, ITIH4, PATJ, UQCRB, LBP, HERC6, SCN2B, ATP2B1, ERMN, LRGUK, FKBP1A, DNPEP, PCDH7, CLASP2, FAM169A, PPP1CB, AK1, HADHB, HLA-E, STX1A, KRT6A, ARHGEF12, UAP1, EIF3H, HTATSF1, CAP2, PHYHIP, MAP1A, PACSIN1, SLC2A3, ALYREF, OSBPL3, ACAN, FGB, FARP1, CRMP1, CD44, HSPA4L, WDR11, PAG1, NQO2, HM13, FAM167A, PON3, STARD3NL, SOD1, ISOC2, CHMP5, PDXK, TNC, KRT5, PDHB, GDI2, ATP8A1, CD9, PKM, PZP, TAGLN, PRUNE2, C7, PGM2, ATP6V1G1, DKK3, RCN1, CP, MACF1, CUL1, APCS, GPD1L, DCTN2, RAB2A, EIF5B, CFDP1, SLC4A1, SAA2-SAA4, SPAG9, HNRNPDL, ROCK2, TDRKH, MAPK1, UBXN8, PTPRS, DDX3X, UROS, SPARCL1, TTC19, ALB, KCNA5, PMS2, CEP43, RAP1A, ARHGAP35, VDAC3, TUBB1, P4HB, PDP1, PAK1, CARMIL2, CCDC22, GOLM2, LETM1, TNR, AK3, CHCHD6, SYN2, COTL1, CLCC1, NCAM1, CAST, CHL1, LSAMP, PYGB, SNX7, ABHD10, TPT1, ATP1B1, ZPR1, CTIF, H2AC25, MYH9, SYP, TAGLN2, CALM2, ANKRD30A, KCNF1, DBNDD1, NDUFB10, TRIM32, DMD, CLEC3B, GNAQ, CKB, CNDP2, NPTN, ITSN1, NUDT4, CLCN3, NECAB1, ALG9, KDM2A, SLK, LYN, C11orf58, FKBP5, JAKMIP2, KRT81, IRAG2, CADPS, ARPC5L, SLC4A8, UBXN4, UBR4, CRTC2, CCDC28B, TIMMDC1, HSPA2, DNAJB4, QDPR, ACIN1, C1QBP, KRT8, CKAP4, CTSF, MYO15B, SERPINA6, GNAI3, SERPING1, AGK, SERPINC1, CKAP5, PRRC2C, TCEA1, MTX3, HNRNPUL2, GAB1, ATP5F1D, PSMC1, ACOT7, TOP2B, MRPL50, TP53BP1, DOCK5, AGAP1, VAT1L, CALU, PTPRZ1, ARMC6, HSPA1A, CDC42EP1, DYNC1I2, PMP2, TMEM94, MRPS34, USP9Y, YWHAH, SPTBN1, ABCB1, MTCL2, SYNPO, AGPAT1, EXOC4, NEFM, LLGL1, DDX42, GLS, MCC, TUBA1B, GRIPAP1, PRR11, MAP3K21, NPDC1, ATP2A2, XRCC6, ARF5, HBB, PSME3IP1, CTNND2, PRSS1, PNPT1, XK, DOC2A, SCAI, TSN, KRT19, TDRD1, CRBN, HS1BP3, PSME2, UBE2K, S100A8, FMNL2, CDSN, ILDR2, EEF1A1, GAN, TTC39C, PRRT2, AHNAK, GPRC5B, NRAS, NDUFS1, SYNRG, SCD, UQCC2, SV2B, GSS, PRRC2A, CHD4, DST, WDR48, NF2, TMEM184C, GRPEL1, PCOLCE, MAPK8IP3, MTX1, APP, SHMT1, TUBB4B, MIF, EPB41L3, INSR, TPPP3, FKBP8, TTR, C8orf33, ACTR3, SUCLA2, FGA, GOLPH3, UNC45A, EVI2B, GFAP, MTDH, KIAA0513, IGF2R, CNTNAP3B, PICALM, STRAP, TUBB2A, FLNA, CFH, LSM14A, TOR1A, DNM2, ACAA1, DIAPH2, C1QB, PPP3CA, APOA4, DCAF8, RRBP1, SERINC1, COX5B, RAP1B, COX7A2, EHD2, CS, SCG2, LUC7L, TPM2, CRELD1, GAPDH, GPI, FANCE, SEMA4D, CEP170, AGTPBP1, CLPX, IL1RAPL1, TTBK1, SLC9A6, APBA1, LLGL2, VDAC2, TMCC2, GRID1, HBA1, HAPLN1, SIRPA, ETFA, EHD1, DYSF, TMX3, RAB1B, CADM4, PYGM, GPM6A, ARMC8, BTD, COBL, RAB3B, PCDHAC2, C4BPA, AP3D1, TLN2, NDUFAF1, CCDC190, WASHC2C, NAPB, PRKCSH, MDGA2, THOP1, RAB5B, ATP5F1A, AGTRAP, COX5A, CPB2, PLXNA2, TARS1, KCNA2, SEC23B, NUCB1, ATP6V1C1, S100A1, MYL6, FASN, TPM4, TMEM59, NDUFA13, TBC1D2, HRG, LBH, HP, A1BG, ZNF638, LMAN2, ISCA1, FGFR2, SAMD11, CENPE, ABLIM2, MYO18A, ATP9A, ESYT2, NUP88, ACTN2, SENP1, MRPL54, CUL5, NHERF1, SEC23A, KCNJ6, SLC25A4, RBP7, PPA1, ARHGDIA, IFT74, STRN, CIC, RHOG, PSAP, BGN, NUDC, ADGRL1, GFER, IPO9, ACOX1, LCP1, PTK2B, PSMD3, CCDC32, PFDN4, PSRC1, SGTA, SUCLG1, KIAA1671, ARHGAP39, TKT, EFHD1, HADH, IGLL1, TBCE, AMPD2, VAMP3, PGM2L1, PITPNB, CKMT1A, CST7, SH3GL3, GIMD1, CA3, PITHD1, NUMA1, TPR, BTBD8, EIF2AK2, DCLK1, TF, ORM2, SETD3, SPTA1, C11orf68, EIF4G1, IDE, SMARCD1, BCAP31, CLPTM1L, CSE1L, ITIH1, FAM184A, SH3GLB2, AP2A1, MADD, RNPEP, GLDC, C4A, CFI, CA2, RAB11FIP1, PPP1R7, RAB15, LUM, HBG1, CRP, HLA-A, DDN, CADPS2, PIP5K1C, TAF7, CYTH1, EEF1G, GLG1, SLC2A13, ZNF37A, BCLAF1, EPRS1, C5, C8A, ATP6V0D1, PRKCQ, LIPE, KRT84, CRYZL1, PTPRC, CPT2, HLA-C, LPCAT2, DLD, TSC22D2, TTC33, PRDX6, PLPPR3, DDX55, GC, TUBB4A, KLC1, VIM, PI4KA, ERLIN1, NCAM2, AHNAK2, CDC42EP4, RNH1, CLU, GSK3B, EIF4A1, FBXL16, KIF5A, CHMP6, UBE2O, IARS1, FAM171A2, MPDZ, PLEC, ALDH3A2, DGKZ, GNAI2, MCAM, CCT6A, CPS1, AK2, CHGA, ANXA6, RPS3A, ITGAV, ARID1A, SLC8A2, ALDH5A1, ALDH6A1, VTN, SPTBN2, SLC39A10, HPCAL1, KRT3, ANXA5, UBR1, CD200, EPS15L1, KIF5C, RAB3D, CBARP, SUZ12, PGAM1, ERC1, CUL2, ATXN10, HABP4, SSR3, SYN1, ADAM9, PPT1, ACOX3, VPS51, CNTN1, LMNB2, LAMA5, WDR77, ELAVL1, ANK3, EZR, WASF1, CCNI, EIF3L, SHBG, CLASP1, ENO3, VIRMA, CTSD, RYR2, CLINT1, TSPAN7, PRELP, RAB24, HAPLN4, CHMP4B, KRT32, ROCK1, GPX1, PON1, ITSN2, RAB5C, GBF1, SLC25A3, SERPIND1, BIN1, SF3B2, EHD3, LRRFIP1, PLCG1, EIF4G3, CSRP1, EPB41L1, NEFL, ANP32A, ANXA7, TMCC3, TAB1, C1S, HNRNPM, SIRT2, ARHGEF6, RTN3, SUOX, USP9X, HSP90AB1, SIRAL1, KNG1, SERPINA3, MFN1, CRYM, SNX14, RIC3, MYO6, MSN, SCRN1, DMXL1, RAB30, NADK2, ARL6IP5, RTN4, KRT14, FAM162A, ADAM10, MIA3, RBM42, PBDC1, MYLK, S100A7, DNM3, BCAR1, GET4, POTEE, TPM3, GFPT1, SERPINA7, PLG, SLC22A23, CCT5, ACSBG1, ITIH2, MAP1LC3B, HCN2, MAPK3, NCALD, METAP2, HERC2, SNAP25, ETV3L, HARS1, CD59, C9, DOCK10, PTPRK, DOCK7, CPLX1, AZGP1, RPS6KA2, RPS6, ATXN1, CDK14, H4C1, RAB14, COL6A2, HSPB1, USP5, ENO2, SBF1, SLC3A2, SNX1, LONRF1, KRT78, C1QC, APOC3, MYH14, SLC25A25, BMP2K, SRGAP2, PTPRD, KRT6B, NPEPPS, TRAPPC9, CYLD, RAB3C, SDC1, DLG1, ARFGEF2, PAK3, YWHAZ, LRPPRC, SNX2, CAPZA1, GLUL, RPS27A, KRT1, KIF11, TACC1, SCGB3A1, HSPH1, ATP5PD, HEBP2, SBSN, IGF2BP3, DCD, UBAP2L, CDH7, MDH1, MTX2, MTCL3, GNAO1, LGALS1, SPTB, PRDX2, NCOA7, CTTNBP2NL, RAP1GDS1, FBXL13, ENPP6, DPYSL5, IGF2, CAPS, CST3, ADD2, APOO, EPHB1, PC, GNB4, ABCA8, CFP, PSME3, PURB, CLTB, ARHGEF2, KRT10, COXFA4, DCPH1, SMARCD3, SERPINF2, GALM, TRIM2, ASTN1, GOLGA3, ATIC, CYRIB, F2, CLIC4, ALDOA, UBA1, NUP54, DDRGK1, TIMM44, RABGEF1, ALCAM, POMGNT1, ALDH2, H2AC11, OSBP, ITPR1, HECTD4, SUPT5H, ZFR, IGFALS, EPB41L2, KPRP, SYBU, VSNL1, ARFGEF3, MT-CO2, HDLBP, PRDX3, USO1, CAMK2B, SYNE1, ALDH4A1, LRRFIP2, PITPNM2, ERC2, ENDOD1, HAT1, MTOR, WFS1, MAG, AHSP, PRDX1, MRPL55, DSG1, DYNC1I1, RAC1, CFHR1, SMARCA2, MYL9, ADCY1, PGD, ASPH, ACTBL2, TMEM120A, CD5L, A2M, BASP1, ATP2B3, GLOD4, TMEM151A, CDS2, HCN1, SNX32, RIGI, MAGED2, ICAM5, KRT15, TMEM198, TUBA4A, EIF3J, HERC1, JAM3, NDEL1, KHDC4, CANX, ACP2, PALM2AKAP2, ANXA1, TTN, C8G, FERMT1, GUCY1B1, CBR1, HIF1AN, ABHD12B, SNCB, VPS35, ASMTL, APOA2, ANK2, DAPK3, NDUFC2, JAKMIP3, UGGT1, HSPA6, ENOPH1, MAP3K9, THRAP3, PXN, NES, ADD3, JAK1, SDC4, AVL9, COPE, TGM3, ME2, SAA1, ELAVL3, IQSEC1, ATP6V0A1, FAHD2B, SCN1A, FLNC, HNRNPK, SYNJ1, NHLRC2, LARP7, CD81, VPS33B, SLC25A5, APOL1, PCCA, IQGAP1, RTN1, DDX46, PPP2R5D, ACTR2, HSPE1, CD99L2, LMTK1, PLEKHH1, ADCY2, ATP6V1A, NRXN3, SNCG, ACAA2, SLC6A15, PLTP, DSC1, C1RL, RPH3AL, SELENOP, KRT37, RPA1, VCAN, BSN, LDHB, ACO2, TTK, APOB, SEZ6L2, KRT17, MBP, ADD1, GRK6, CCT7, HPR, APOF, CRKL, EFR3B, PAFAH1B1, CCT2, RAB11FIP5, GAPDHS, ATP1A2, PRDM5, KRT2, NIT2, GNPDA2, PAICS, HTATIP2, NSF, POR, EIF2S3B, SRGAP3, SLC8A1, ABCB7, SLC1A2, CDC42BPB, SH3GL2, NFASC, AP1S2, PLCD1, CAMK1, ARHGDIB, SLITRK1, MMRN2, ILF3, NDRG4, PLCB1, OXR1, CPPED1, MOG, SH3BP1, KTN1, INA, SLC25A24, EIF3A, NDUFS8, FKBP3, AGT, OAT, POLR2B, WDR44, TBC1D13, KLKB1, SRRT, DBNL, IAH1, TTC1, PSMD4, FETUB, ANP32E, EPS15, PPP1CC, DAAM2, CBR3, SPG7, UBA6, SERPINB9, XRCC5, AP1B1, SPP1, TRPV2, SPTAN1, RUFY3, ATP6V1G2, BECN1, DPYSL2, H2BC15, COX6B1, RAB3A, CPNE8, SPOCK2, MAPT, PSPC1, PPP2CB, CELSR2, CMBL, PSD3, FNTB, PNKD, ARFGAP2, POLR2D, ST13, HAPLN2, CD2BP2, PHLPP2, HSPA9, ALDH9A1, ATP5F1B, MYO5B, CAMK1D, KRT4, NTM, TMEM248, C1QL3, PMPCA, TRIO, DYNLRB1, SART3, NOTCH2, ARF4, MAP2, LIMCH1, UCHL1, ARPP19, RPS28, NDUFS2, GOT2, AFM, DDX17, EFHD2, FSCN1, DLST, UPF1, C4BPB, STMN1, SGIP1, LANCL2, KRT82, PRKACB, ACAT1, ATP1A1, NLRC5, NGFR, MTHFD1L, GNB1, QNG1, ECPAS, PROS1, LRG1, LMO7, CRYAB, SYT9, HINT1, CLTC, GGCT, DYNC1LI2, ENO1, DES, GOT1, FHL3, TLN1, GSTM5, RAD21, ATP1A3, AMBP, LAS1L, CPN2, TOM1, MMUT, PCCB, RINT1, YES1, USP47, ALKBH5, UBE3A, RPS3, BCAS1, PYCARD, PHKB, NCK2, TPM1, BCAN, SEPTIN9, DYNC1H1, HSP90B1, OGDH, RASA1, DBN1, UBE2J1, PHF2, UTRN, CHGB, GBA2, PA2G4, CARS1, PBXIP1, ATP2B2, ACADM, CNOT12, CALR, SYF2, STIP1, H1-2, VIPAS39, NELL2, FARSA, CPNE6, PPP2R5C, UPF2, DNAJB11, NCKAP1, NME2, MYO5A, PACSIN3, EMILIN2, VARS1, GDAP1, F13B, SFXN5, SLC27A2, MAT2A, FBXO2, COX17, SAMHD1, TSLIG3B, YWHAQ, ERICH3, SESTD1, AHSG, HPCAL4, FBLN1, BAG5, PALM, APOE, CAMKK2, CAPZB, ERP29, HUWE1, STAM, LDHAL6A, STXBP1, TPI1, PPFIA3, CHD6, SKIC8, TUBB3, GRM5, MLC1, CDH18, KCTD13, GIGYF1, BSG, PPP3CB, MCMBP, TJP1, PRKAR1A, GSN, SH2D4A, TCP1, TMSB4X, SMC3, MAPRE2, VDAC1, GANAB, SSB, TMEM163, EXOC8, MAP7, PANK2, DPP6, DAAM1, MYO1D, COX4I1, ABHD16A, MAP4, OXCT1, MAP2K6, TMEM106B, TPPP, CHCHD3, ABCB8, PPP1R18, MDH2, CDC37, MRAS, SLC35F3, ADSS2, SLC6A1, PABPC4, YWHAB, EEF1E1, ORM1, APPL1, WNK2, PGLYRP2, ADCY9, IDS, PKIG, CEP170B, SLC4A7, VAC14, RBP4, SLC17A7, UBE2NL, DNAJB2, FHL1, STAT1, TNIP2, TRIM15, UBE2V2, PPIA, CPSF2, DNAJC5, EEF1B2, RGMA, ACTA2, TNRC6B, SCN2A, OSBPL2, RNF214, NDUFA3, NAP1L4, SCYL2, PEBP1, SAA2, BLTP3B, AARSD1, VAPB, PHPT1, GAK, SARM1, PTPA, GSTM3, POGLUT1, MPG, HSPA5, SPOCK3, YWHAE, DEPDC1, SNPH, RAB33B, GPD2, EXOG, GNG2, RPLP2, OGN, ATP5PF
Column: srep14664-s3.xls-PROSPR-Unnamed_1
Caption: Supplementary Dataset S1

Genes (495): DNAH5, HGFAC, PROS1, IGLL5, COG5, KRT2, ANK1, INHBE, ITIH3, SAA2-SAA4, COL6A3, ENPP6, DEFA1, HK1, FGB, LPA, PZP, SERPIND1, CAMP, LCAT, FBLN7, FGA, COMP, CFHR3, H1-4, FARSB, APOB, TRIO, DNM2, NLRC5, FN1, CSE1L, PYGM, PA2G4, IGF1, ADIPOQ, SERPING1, H3-7, TRIM49, H2AC11, FAM184A, OXNAD1, XPA, AHSG, HSPD1, APOA2, S100A8, SLC25A3, KRT28, JCHAIN, TBC1D12, FCN3, PGK1, PF4, PRSS1, CYP8B1, FBN1, GSN, CAT, TUBB, GP1BA, FCN2, MASP2, PGLYRP2, APOM, F10, HNRNPAB, CLEC3B, LILRB1, THBS4, TOM1L2, C4BPB, CHD5, GC, CPN1, STOML3, DIRAS2, APOC3, SERPINA4, RPTN, APOE, GNAO1, MBP, PPFIA3, PABPC1L, ENPEP, GPM6A, CP, YWHAE, KCNK18, HPR, SERPINA7, APOA1, TPI1, CHD6, C1S, DCDC1, F11, C2, DPYSL2, CD9, RPS14, RBMX, CTNND1, CKB, AURKC, THBS1, POSTN, TUBB4B, APOD, HNRNPA2B1, RPL8, AKAP9, CPSF1, SSC5D, HABP2, ITIH4, ADAMTS13, ABCB9, FAM171B, IPMK, NEFM, H2BC15, KRT8, TAF1L, RRM2, SERPINA3, EFEMP1, VWF, FCGBP, MMP2, KRT9, HTRA2, ATAD2, PRG4, ADH4, TDRD1, MKS1, ANGPTL3, ORM1, CHL1, KRT1, C3, CAMK2A, TRAP1, PCOLCE, UNC79, THOC7, APOH, HNRNPC, TRIM33, MMP9, EIF4G3, ZNF638, ARHGEF7, LAMP1, PCYOX1, SERPINA1, SIRT2, CRP, FBLN1, SLC25A5, VDAC2, SPP2, ANTXR1, NAMPT, GGH, UTRN, LBP, KRT77, F13B, TLN1, LGALS3BP, MASP1, F9, CA2, CLTC, PROC, STXBP1, PROZ, MDH1, KCNA10, RARRES2, SERPINA6, RPS27A, AFP, DGLUCY, YWHAG, TTK, RPL23A, HPX, GPR137B, CFI, SLC2A1, ADH1B, ANTXR2, SHBG, C1QA, CBR3, LTF, LRGUK, HBD, DCST1, RBM10, HES6, L1TD1, AMBP, HSPA8, ENO2, TTR, VCAN, PRDX2, GNB1, CPN2, PLA2G7, ITGA2B, RAB10, LDHB, SPTBN4, HSPA6, SERPINF2, DIAPH1, C18orf63, LTBP1, B3GNT4, SRGN, EEF2, RPL10A, NUCLEOLIN, IGFALS, CFHR1, RPL36A, HSPA9, HP, CNDP1, HBA1, H2AZ1, F13A1, CD59, TUBB2A, LRP1, TBC1D2, GFAP, GPC6, INA, PON3, SAA4, SERPINF1, BCHE, DNAH8, HSP90AA1, SERPINC1, STOM, ACTBL2, LIMCH1, CRTAC1, A1BG, CFP, CENPP, C5, TMEM198, PLP1, ANG, GNA12, H3C15, POTEE, QSOX1, CFHR4, PAK4, HRG, ABHD12B, ATP1A1, CCDC138, APOA4, HSFY1, ALB, COLEC10, TF, APCS, SUZ12, SAA1, MRPS30, H1-2, ACTG1, RIMS1, NALCN, PPBP, CKS1B, NEFH, LCP1, C1R, HSPE1, MRPL37, SLC4A1, FGG, MBL2, FCGR3A, ENO1, KRT18, CFH, PRKCSH, TEC, KNG1, CA1, ECM1, GAPDH, HSPA5, FGF18, CFHR2, RAN, SPMIP2, FETUB, PLTP, IGF2, C9, RBP4, SPTB, GANAB, POTEI, KRT17, CFD, C8G, HSPA1L, ROBO4, TAOK3, ITIH1, CCNI, C1RL, TUBB3, HSPA12B, CFB, KIF15, LUM, AZGP1, C8B, GAPDHS, TMEM201, KRT25, CHD4, SPTA1, LYZ, DEPDC1, A2M, ISLR, C7, TG, SPTBN1, C8A, CADPS2, VDAC1, MORC1, ARFIP1, ALDOB, KRT10, H2AC25, PLD5, IGL, MST1, IGLL1, KRT19, CD44, OPTN, GIGYF1, EPB41, LONRF1, CD5L, UGT8, ATP1B1, TUBA4A, C4BPA, MMRN1, GAB3, CFHR5, C4B, F5, CDH5, B2M, TGFBI, SIGLEC16, BMPR2, KCTD12, H3C1, PCSK9, GPX1, RELN, KIF25, EYS, H1-5, NR0B1, APOL1, HSD17B10, VIM, RPL23, TUBA1B, CD14, TTLL7, NUP214, PON1, PLVAP, GOLGB1, HBA2, ECPAS, IGFBP3, C1QC, SUN3, MRPS34, HMGCS2, APMAP, TPO, TUBB6, PRPF8, PIGR, XPNPEP3, AGBL3, F12, CST3, GPLD1, CBR1, CBY2, EEF1A1, PLG, E2F7, RNF215, C1orf35, HSP90AB1, EPB42, SAA2, B3GNT8, INTS8, AGTPBP1, CST7, C6, DGKH, TBC1D2B, RADX, APOC1, SELENOP, C4A, COX15, CLU, LRG1, F2, KLKB1, C1QB, LAMA5, LYSMD3, CENPE, KRT6B, KCTD13, MARVELD2, FUCA1, ATRN, MROH1, ATP5F1B, PATJ, F7, VDAC3, SERPINA10, PRAP1, TFRC, ACTA2, UBR3, COLEC11, LETM1, NAAA, CPB2, HYI, HBB, TUBB4A, H4C1, BTD, BASP1, UGP2, DDX55, AGT, AFM, NEFL, NID1, RETN, HPSE, APOC4, TNC, YBX1, SOD3, VTN, HSP90B1, ORM2, SPTBN2, ANKRD65, COL2A1, UCHL1, CDADC1, DBH, MOG, ITIH2
Column: srep14664-s3.xls-Ultra-cushion-GS
Caption: Supplementary Dataset S1

Genes (204): H2AZ1, KRT86, SURF6, TUBB4B, ITIH4, FGA, APOM, HBB, RBP4, EPB41L3, C1QB, C17orf78, TF, USP14, FAM47E-STBD1, KRT82, GNA12, APOL1, C4A, AGT, C2, SERPIND1, TUBA4A, GFAP, ITGA5, EIF2AK1, ATP5F1B, ALDOB, KLKB1, C3, OGN, SERPINA1, FGG, C8A, INA, CRYAB, C9, SPATA18, VAMP5, F2, FN1, VPS13D, SMARCAD1, DENND5B, SERPINA6, SETD2, A1BG, TXNDC16, CPN2, POLD3, SLC25A6, YWHAB, BASP1, CP, NPLOC4, MYL6, ORM1, CAPN7, ALB, SLC13A2, VTN, TUBB4A, NEFM, APOE, PON1, SERPINA3, ITIH3, CLU, LRG1, ITIH1, RAB11FIP4, GC, TTR, ENO2, CENPP, FGF18, ENO1, PROS1, APOA1, PLG, NAE1, KRT84, FGB, JUP, HSPA8, C1S, ZNF44, EMILIN1, TAGLN, ATRN, ATP5F1A, APOC1, PPIE, PRSS1, BAP1, KRT19, C5, CFH, YWHAE, MAGED4, HPR, LUM, TMEM67, APOA4, IGLL5, C4BPA, ITIH2, GOLM1, ACTB, SERPING1, C2CD2L, TUBA1C, TPM3, TTLL4, C7, NKPD1, CDC5L, CAB39L, DPYSL2, GGCT, GAPDH, AMBP, ORM2, A2M, TPM1, UGT8, MDH2, HRG, KRT16, GNAO1, KRT10, PKM, H2BC15, IGL, H4C1, KRT2, CFB, MBP, MMP16, PRSS3, C6orf163, CNP, GNB1, KRT3, HSPB1, CENPE, KRT1, NDEL1, CKB, AFM, APOC2, TPI1, APOB, GSN, ZSWIM9, KRT6A, HFM1, HPX, TUBG2, APOH, ARHGEF17, PDE4D, PRKDC, KRT15, APOC3, ACTBL2, APOA2, TP53BP1, AHSG, SERPINC1, CHRM2, KRT8, ACTA2, APOD, KNG1, KRT13, HBA1, SYT6, NEFL, KRT4, CLINT1, ALDOA, HSPA6, APCS, UCHL1, PZP, KRT77, MMP23B, KRT5, RIF1, SERPINF2, TUBB, DCD, ATP1A3, DNAH17, KRT9, LRRC10B, KRT14, MYO5B, KRT6B, HP, PRDX1, VIM, CAVIN2
Column: srep14664-s4.xls-Chloroform-Unnamed_1
Caption: Supplementary Dataset S2

Paper: PMC4588595
